Source: Rummagene, which extracts columns of genes from supplementary tables. Genes are given as human symbols even where the study used another organism, and not in the table's order.

Genes (26): ABTB1 ADRM1 AGTRAP ATP5IF1 BRME1 C1QTNF1 CCDC137 COMMD4 COPE CYB5R3 DCXR DPPA4 FIBCD1 GPAA1 H1-1 KCTD7 KIFC3 MICALL2 NDUFA11 NUDT14 OXT PTOV1 SIVA1 TCF25 TRAPPC6A ZNF598
Column: Table_3.XLSX-Sheet1-GV_MI_MII_overlap_30
Caption: different stages showed more independence and less overlap between each other (Figure 3C and **Supplementary Table S3**)  Overlap genes of venn diagram  Click here for additional data file

Genes (194): ABCA4 ADAD2 AGMAT ALKBH4 ANKRD13D AP3D1 ARL2 ASPSCR1 ATF5 ATOX1 ATP5F1D ATP6V0B ATXN7L2 B3GALT1 BIRC3 BLOC1S1 BTBD1 CALD1 CAPN10 CCDC63 CD320 CD82 CDH11 CENPT CEP170B CHAC1 CHLSN CIB1 CLUH COL6A2 COMMD1 COX4I1 COX8A CPA1 CPNE2 CPT1C CRACR2A CRELD2 CSNK1G2 CUEDC1 CYP2E1 CYRIA DES DET1 DHX30 DMAC1 DMWD DNAH2 DUOX2 DYNC2I2 EDA EDF1 EFCAB13 EIF3K ELOB EPDR1 EPHA10 EREG ETFB EXOC3L2 FAU FCHO1 GJA1 GPX1 GRAMD2A GRN GSTP1 GTF3C1 GVQW3 H2AX HPCAL1 HSPB1 ID4 IGSF9 INPP5E ISOC2 JUP KCNH3 KITLG KLF3 KNOP1 LAGE3 LAMTOR2 LIG1 LIMD1 LRP5 LRWD1 LSM7 LSR MBD6 MBNL2 METTL25B METTL26 MGRN1 MIIP MLXIPL MRPL51 MTLN MUC12 NDUFA13 NDUFB7 NDUFS6 NDUFS7 NDUFS8 NELFB NIBAN2 NOP53 NPY5R NTHL1 NUCB1 PACS1 PAPPA PCSK9 PIN4 PLAAT3 PLD2 PLEKHJ1 PLIN2 PMS2 POLR2E POLR2F PPP1R15A PPP1R16A PPP2R1A PRKCSH PRRG2 PSMB6 PTHLH PTPA QSOX1 RABAC1 RBM20 RBM47 RECQL4 REEP3 RFXANK RNASEH2C RNH1 ROMO1 RPL36 RPL8 RPS19 RPS28 RRBP1 RRP9 RTN4R SACK1D SACK1E SCAND1 SETD1A SF3A2 SHKBP1 SIN3B SLC16A7 SLC25A1 SLC25A22 SLC28A1 SLC30A3 SLC47A1 SLX9 SMIM29 SNAI2 SNTB1 SNX21 SNX8 SPAG7 SPINDOC SPINK2 SRRM2 STAG2 STK11 TACC3 TBC1D17 TCTA TIMM17B TMEM101 TMEM11 TMEM134 TMEM205 TMEM54 TMEM94 TNFSF4 TNK2 TTLL1 TUT1 USP11 VCAN WDR54 WDR62 WFDC2 XAB2 XRCC1 ZNF580 ZNF587
Column: Table_3.XLSX-Sheet1-GV_MI_overlap_227
Caption: different stages showed more independence and less overlap between each other (Figure 3C and **Supplementary Table S3**)  Overlap genes of venn diagram  Click here for additional data file

Genes (66): ABHD12 BECN1 CCNQ CEPT1 COL18A1 CTSD CXCL14 CYBC1 DLL3 DMKN ELP6 ERBB3 EXTL3 FAM217B GAK GRWD1 HSPBP1 IDH3G IGF2BP1 IGHMBP2 INPP5K IQSEC3 KCP KIAA0319L MAU2 MIER2 MMS19 MRPL55 MT1F MUC19 NCKAP5L NOS1 ONECUT3 ORC6 PACS2 PEMT PET100 PIN1 PRRG1 PTEN RAB12 RAB8A RBM28 RCC1 RFX7 RRP12 SGTA SHLD3 SIL1 SLC3A2 SOX11 SPHKAP SPINT2 SPRED1 SSR4 SULT1A1 TAX1BP3 TENM2 TRMT61A UBXN11 XIRP2 ZIC2 ZIC5 ZNF425 ZP1 ZSWIM1
Column: Table_3.XLSX-Sheet1-GV_MII_overlap_92
Caption: different stages showed more independence and less overlap between each other (Figure 3C and **Supplementary Table S3**)  Overlap genes of venn diagram  Click here for additional data file

Genes (74): ACKR2 ADISSP AKAP8L ATXN2L BCL2L12 BET1L C10orf95 CARF CCM2L CENPV CLK3 CNOT3 CRIPTO CYCS DKK1 DPEP1 DRAP1 ECH1 EMX2 ETHE1 FRMD4A FTL GC GPR85 HEMK1 HOXA7 HYAL2 IL17B IL23A JDP2 JOSD2 KCNG2 KLHDC3 KMT2B LGALS7 MED15 MESP1 MGAT4B MPG MRPS18B NME6 NR1H2 OGG1 PAFAH1B3 PCBP1 PDE6C PEF1 PEX11B PNPLA2 PPP6R1 PTGIR PTRH2 RANBP6 RCE1 RNF150 RPL7A SCRIB SCYL1 SFI1 SLC38A10 SSNA1 TLE7 TNNI1 TRAF7 TRIM28 TRIM72 TUBB8 TXNDC17 UBR4 VGLL4 VPS51 YIF1B ZNF18 ZNF513
Column: Table_3.XLSX-Sheet1-MI_MII_overlap_99
Caption: different stages showed more independence and less overlap between each other (Figure 3C and **Supplementary Table S3**)  Overlap genes of venn diagram  Click here for additional data file

Genes (1708): AAAS AACS AARS1 ABCA1 ABCA10 ABCA4 ABCB1 ABCB8 ABCC10 ABCC3 ABCC6 ABCG5 ABHD1 ABHD12 ABHD14A ABLIM2 ABTB1 ACAD9 ACADVL ACAP3 ACBD5 ACD ACE ACP2 ACSF3 ACSL6 ACTL8 ACTN2 ACTN3 ACYP1 ADAD2 ADAMDEC1 ADAMTS12 ADAMTS4 ADAMTS5 ADAMTSL5 ADAP1 ADARB2 ADCK1 ADCY2 ADGRL1 ADGRL2 ADH6 ADPRHL1 ADRA1A ADRA2B ADRM1 AFF3 AGAP3 AGBL1 AGMAT AGPAT2 AGTRAP AHDC1 AHNAK AIF1L AIP AJAP1 ALCAM ALDH1L1 ALG12 ALG14 ALKBH4 ALOX12 AMZ1 ANGPT1 ANKHD1 ANKRD13D ANKRD18B ANKRD24 ANKRD30BL ANO8 ANTKMT AP1M2 AP1S3 AP3B2 AP3D1 APEH APOBEC3F APOBEC3G ARFGAP1 ARFGAP2 ARGFX ARHGAP1 ARHGAP44 ARHGEF15 ARHGEF17 ARHGEF2 ARHGEF40 ARL2 ARL6IP6 ARMCX1 ARMCX4 ARMH1 ARNT2 ARRDC4 ARRDC5 ASB6 ASIC3 ASPSCR1 ASTN1 ATAD3A ATF5 ATG13 ATG16L2 ATG2A ATG4B ATG9B ATL1 ATOX1 ATP13A1 ATP2B2 ATP5F1D ATP5IF1 ATP5ME ATP5MF ATP6V0A1 ATP6V0A4 ATP6V0B ATP6V1A ATP8B1 ATXN7L2 AUP1 AVIL B3GALT1 B3GAT1 B3GAT3 B4GALT3 B9D2 BAHCC1 BAK1 BARHL2 BATF3 BCAP31 BCAT2 BCL2L1 BCL7A BCO1 BECN1 BEGAIN BEX1 BEX5 BFSP1 BICDL1 BICRA BIN1 BIN2 BIRC3 BLOC1S1 BLTP2 BMP4 BOLA1 BOP1 BORCS6 BORCS8 BPHL BRAT1 BRF1 BRME1 BROX BTBD1 BTC BUD23 C12orf42 C14orf93 C16orf95 C19orf25 C19orf38 C19orf47 C1QTNF1 C1QTNF6 C2CD2L C2CD3 C2orf81 CABLES1 CACNG2 CAD CALCB CALD1 CAMTA2 CAND1 CAPG CAPN10 CAPN11 CARD10 CARD14 CARD19 CARHSP1 CARTPT CASKIN1 CASP1 CASR CATSPER1 CAV2 CAVIN3 CBX4 CBX7 CBY2 CC2D1A CC2D1B CC2D2B CCDC124 CCDC137 CCDC157 CCDC159 CCDC170 CCDC22 CCDC24 CCDC30 CCDC32 CCDC63 CCDC87 CCDC9 CCL22 CCM2 CCN2 CCNF CCNG2 CCNJL CCNQ CCR4 CCS CD2BP2 CD320 CD37 CD47 CD82 CDA CDC37 CDC42BPB CDH11 CDH5 CDIN1 CDK11B CEBPD CENPC CENPT CEP131 CEP164 CEP170B CEP250 CEP295NL CEPT1 CERS1 CES2 CFAP68 CFAP97D2 CFP CHAC1 CHCHD5 CHID1 CHL1 CHLSN CHMP1A CHRNA1 CHRNG CHST1 CHST11 CHST13 CIB1 CIMAP1D CINP CIRBP CITED4 CIZ1 CKAP4 CLBA1 CLDN2 CLPB CLPP CLPTM1 CLSTN3 CLTCL1 CLUH CMIP CNKSR3 CNN1 CNPPD1 CNTD1 CNTNAP4 COASY COL10A1 COL15A1 COL18A1 COL1A1 COL1A2 COL21A1 COL4A4 COL5A1 COL6A2 COLEC11 COLGALT1 COMMD1 COMMD4 COPE COPG2 COQ4 COQ8B COX14 COX17 COX4I1 COX4I2 COX5B COX6A1 COX6B1 COX8A CPA1 CPNE2 CPT1C CPTP CRACR2A CRACR2B CRAMP1 CRB1 CRCP CRELD1 CRELD2 CRIPTO3 CRTC1 CRY2 CRYBG2 CSMD2 CSMD3 CSNK1D CSNK1G2 CSRNP3 CSTB CSTPP1 CTDSPL CTSD CTSH CUEDC1 CUL7 CUTA CXCL14 CXCL6 CYB561D2 CYB5R3 CYBC1 CYLC2 CYP1B1 CYP26A1 CYP2E1 CYP4F2 CYP4F22 CYP4V2 CYP4Z1 CYRIA D2HGDH DAGLB DAND5 DBF4B DCAKD DCHS2 DCXR DDIT3 DDX49 DDX6 DEGS2 DENND3 DES DET1 DEXI DGAT2 DGCR2 DHFR2 DHODH DHRS12 DHX30 DHX37 DIPK1B DISP2 DLG5 DLL3 DLST DMAC1 DMAC2 DMBX1 DMGDH DMKN DMWD DNAAF8 DNAH1 DNAH2 DNAJB2 DNAJC22 DNAJC5G DNPEP DOK1 DOK2 DOT1L DPH1 DPP3 DPP7 DPPA4 DRC1 DRC12 DUOX2 DUSP23 DVL1 DYNC2I2 DYSF EBF1 ECE1 ECI1 ECSIT EDA EDARADD EDF1 EDIL3 EEIG1 EFCAB13 EFNA3 EFTUD2 EGFR EHD1 EIF2B5 EIF3B EIF3K EIF4E1B EIF6 ELF2 ELK1 ELMOD3 ELOB ELP6 EMC1 EMG1 EML3 EN2 ENC1 ENDOV ENKD1 ENO3 EPDR1 EPHA10 EPHA6 EPM2A ERBB3 ERCC2 ERCC8 EREG ERF ERFE ESPL1 ETFB EVI5L EXOC3L2 EXTL1 EXTL3 F2RL1 F3 FA2H FAAP100 FAAP20 FAM110A FAM131A FAM133A FAM174C FAM180A FAM217B FAM234A FAM241A FAM32A FAM50A FAM53A FANCA FARSA FASN FAT3 FAU FBXL17 FBXL19 FBXO31 FBXO41 FCER1G FCF1 FCGRT FCHO1 FCN1 FGD3 FGFR2 FGFRL1 FHIP2B FIBCD1 FIZ1 FKBP1C FKBP8 FLACC1 FLAD1 FLRT2 FMO1 FMR1 FN1 FOXF1 FOXG1 FOXO4 FOXP2 FPGS FPGT-TNNI3K FRAT1 FRK FRS3 FSIP1 FSTL3 FTCD FUCA2 FUS FUT5 FYTTD1 GAA GADD45GIP1 GAK GAL GALK1 GALK2 GALNS GALNT13 GALNT2 GALNT6 GALT GANAB GARIN2 GART GASK1B GBF1 GBP2 GCAT GCN1 GDF6 GDPD4 GFOD2 GFRA3 GGA1 GGT7 GIPC1 GJA1 GJB1 GLG1 GLIPR1L2 GNAO1 GNAZ GOLGA2 GOLGB1 GP9 GPAA1 GPAT4 GPC1 GPR156 GPR157 GPR176 GPR68 GPR82 GPX1 GRAMD2A GRAMD4 GRAP2 GREB1 GRHPR GRIN2C GRIPAP1 GRK2 GRK5 GRK6 GRM4 GRN GRWD1 GSPT2 GSS GSTK1 GSTO2 GSTP1 GTF2F1 GTF3C1 GTF3C5 GTPBP3 GTSF1L GUSB GVQW3 H1-1 H2AX H3-5 H3C8 HAPLN3 HAS2 HCAR1 HCN2 HCN4 HDAC6 HEATR4 HELLS HEXA HEXD HGH1 HHIP HID1 HIGD1C HIP1 HIVEP2 HLF HLX HM13 HMGCS1 HMGN5 HNRNPLL HOMER3 HORMAD2 HOXA4 HOXA5 HPCAL1 HS3ST1 HSD17B11 HSD17B13 HSD17B2 HSPA12B HSPA13 HSPB1 HSPBP1 HTR3C HYAL4 HYCC1 HYDIN IBA57 IBTK ICOSLG ID4 IDH3G IDO1 IFI44L IFT122 IFT140 IGF2BP1 IGF2BP2 IGHMBP2 IGSF9 IKBKE IKZF2 IKZF4 IL11RA IL15RA IL18R1 IL1RAPL1 IL27RA IL31RA IL40 IL6ST INCENP ING4 ING5 INHBA INO80 INPP5E INPP5K INSYN1 INTS1 INTS11 INTS15 INTS5 IQSEC3 IRAK1 IRGQ IRX4 IRX5 ISLR2 ISOC2 ISY1 ITGA3 ITGB4 ITGBL1 ITPKC JADE1 JAG2 JAK3 JRKL JUP KASH5 KAT6B KATNB1 KCNE1 KCNG3 KCNG4 KCNH2 KCNH3 KCNJ14 KCNJ2 KCNJ8 KCNQ2 KCP KCTD12 KCTD7 KDM4A KDM4B KDM6B KEAP1 KIAA0319L KIAA1217 KIAA2013 KIF1A KIF21A KIF26A KIFC3 KITLG KLB KLF14 KLF17 KLF3 KLF6 KLF7 KLF9 KLHDC4 KLHDC9 KLHL10 KLHL25 KLHL3 KLHL35 KLHL36 KLK10 KMT2A KMT5A KNCN KNOP1 KPNA4 KPNA5 KRABD5 KRT7 KYAT1 LAD1 LAGE3 LAMA3 LAMA5 LAMTOR2 LAMTOR4 LANCL3 LDHD LEMD2 LGALS3BP LGSN LHFPL5 LIG1 LIMCH1 LIMD1 LIMD2 LIN7B LINGO3 LIPE LIPH LITAF LITAFD LMBR1L LMF2 LMNA LMNB2 LMO3 LNX1 LONP1 LONRF3 LPAR5 LRATD1 LRCH2 LRFN3 LRP5 LRPAP1 LRRC23 LRRC31 LRRC45 LRRC4C LRRC75A LRRC8C LRTM1 LRWD1 LSM10 LSM12 LSM14B LSM7 LSR LYPD5 LYPLA2 LYRM7 LYRM9 LYZL4 LZTS1 MAB21L1 MAGEB3 MAJIN MAML2 MAMSTR MAN1C1 MANBA MAP2K2 MAP2K7 MAP3K10 MAP3K6 MAP4 MAP4K4 MAPK8IP3 MARK2 MARK4 MARVELD1 MAST3 MAU2 MBD3 MBD5 MBD6 MBNL2 MCHR1 MCOLN3 MCRIP1 MDGA2 MED1 MED12 MED16 MED29 MEF2C MEGF8 MEI1 MEIS1 MELTF MEN1 METTL25B METTL26 MEX3B MFSD12 MGAT4C MGAT5B MGMT MGRN1 MICAL1 MICALL2 MICOS13 MIDN MIER2 MIIP MINAR2 MISP3 MIX23 MKNK2 MKX MLXIPL MME MMP16 MMS19 MOB1B MOGS MON1B MORC2 MOV10 MOV10L1 MPEG1 MPI MPND MPV17 MPZL3 MROH1 MROH8 MRPL12 MRPL27 MRPL28 MRPL41 MRPL43 MRPL51 MRPL52 MRPL54 MRPL55 MRPS21 MRTO4 MSRB2 MSX1 MT1F MT1M MT2A MT3 MTCL2 MTG1 MTHFD2 MTLN MUC12 MUC19 MUSK MUTYH MVB12A MVK MYBBP1A MYDGF MYH13 MYH3 MYH7B MYL6B MYO18A MYO18B MYO1H MYO7A MYO9B MZT2B NAA10 NACC1 NAGPA NANOG NAT9 NBL1 NCAM2 NCAPD2 NCAPG2 NCAPH2 NCKAP5 NCKAP5L NDNF NDOR1 NDST1 NDUFA11 NDUFA13 NDUFA2 NDUFA3 NDUFA7 NDUFAF8 NDUFB11 NDUFB7 NDUFB9 NDUFS5 NDUFS6 NDUFS7 NDUFS8 NDUFV1 NECAB2 NECTIN1 NEDD4 NELFB NELFE NENF NEURL1 NEUROG1 NFIB NGEF NIBAN2 NIBAN3 NISCH NIT1 NKAIN3 NKRF NLGN3 NLRC4 NLRP12 NME3 NMI NMRK2 NNMT NOC4L NOP53 NOS1 NOSIP NOTCH3 NPAS1 NPDC1 NPHP4 NPM3 NPR3 NPY5R NQO2 NR1H3 NR2C2AP NRDE2 NSMF NSUN5 NT5C NT5E NTHL1 NTM NTN1 NUBP2 NUCB1 NUDCD3 NUDT1 NUDT14 NUDT16L1 NUP62 NXN NXNL2 OAZ2 OBSL1 ODAD4 OGFR OGFRL1 ONECUT3 OR10K1 OR11G2 OR1A1 OR1D2 OR2V1 OR4K2 OR5D3 OR7A17 OR7D2 OR8A1 ORC6 ORMDL3 OSBPL5 OTOF OXLD1 OXT P2RX4 PAAF1 PABPC1L PABPC5 PABPN1L PACS1 PACS2 PAGR1 PALM3 PANK1 PAPPA PAQR7 PARD6B PARVB PAX5 PAX8 PAXX PCDH1 PCDH17 PCNX3 PCSK4 PCSK9 PDE7B PDGFA PDLIM2 PDRG1 PDXP PELP1 PEMT PERP PES1 PET100 PEX14 PEX16 PEX6 PFKL PGA5 PGAP3 PGBD4 PGP PGPEP1 PGS1 PHKG2 PHOX2B PHPT1 PHYHD1 PHYKPL PIAS4 PIEZO1 PIGS PILRB PIN1 PIN4 PITX1 PKD2 PKD2L1 PKD2L2 PKN1 PLA2G4F PLA2G5 PLAAT2 PLAAT3 PLAC1 PLCB3 PLCB4 PLD2 PLEKHA4 PLEKHG2 PLEKHG5 PLEKHJ1 PLEKHO2 PLIN2 PLIN5 PLLP PLP2 PLPP4 PLPPR2 PLSCR4 PMAIP1 PMS2 POC1A POFUT2 POLD1 POLE POLM POLR2E POLR2F POLR2L POLR3A POLRMT POMGNT1 POMT2 POP7 POSTN POTEM POU3F3 POU5F2 PPARGC1B PPCDC PPFIA3 PPFIA4 PPM1F PPM1K PPP1R13L PPP1R15A PPP1R16A PPP1R26 PPP1R37 PPP2R1A PRDM7 PRDX5 PREX1 PRKAR1B PRKCB PRKCD PRKCSH PRKD2 PRLR PROB1 PROCA1 PRPF6 PRR11 PRR12 PRR36 PRR5 PRRG1 PRRG2 PRRG4 PRRT2 PSAP PSAT1 PSG2 PSMB3 PSMB6 PSMC3 PSMD3 PTEN PTGDR2 PTGES2 PTHLH PTK7 PTOV1 PTPA PTPN18 PTPN23 PTPN5 PURB PVR PWP2 PWWP3A PXMP2 PXMP4 PYHIN1 PYROXD1 QSOX1 RAB11B RAB12 RAB20 RAB3D RAB40C RAB8A RABAC1 RABGEF1 RABL6 RALGDS RALYL RAMP1 RANGAP1 RAP1GAP2 RAPGEF1 RAPGEFL1 RARRES2 RASAL1 RASGRP2 RAX2 RBBP6 RBFOX3 RBIS RBM10 RBM19 RBM20 RBM28 RBM38 RBM42 RBM47 RBMS3 RBPJ RCC1 RCC1L RCN1 RECQL4 RECQL5 REEP2 REEP3 REEP4 REEP5 REEP6 RELT RETREG3 RETSAT REX1BD RFNG RFX1 RFX7 RFXANK RGMA RGS12 RGS17 RGS6 RHBDD2 RHBDF2 RHOBTB1 RILPL1 RIN3 RITA1 RNASEH2C RND2 RNF128 RNF207 RNF215 RNF25 RNH1 ROBO4 ROMO1 RPL27A RPL34 RPL36 RPL37A RPL8 RPP25L RPS19 RPS19BP1 RPS27 RPS28 RPTOR RRBP1 RRP1 RRP12 RRP9 RSPO3 RTN4R RUBCN RUNDC3A RUSC2 RXRA SAA1 SACK1D SACK1E SACK1F SAFB SAFB2 SAMD10 SAMD14 SAMD5 SART1 SBDS SBF1 SCAND1 SCAP SCARB1 SCN3A SCN3B SCN7A SCRN2 SCX SDC3 SDF4 SDK2 SDSL SEC31B SEL1L2 SELENOW SEMA3E SEMA6A SERGEF SERINC2 SERPINB6 SERPINI1 SETD1A SETD5 SF3A2 SF3B5 SFRP4 SFSWAP SGCE SGK1 SGK2 SGSH SGTA SH2D3A SH3BGRL SH3BP5L SH3D19 SH3GLB2 SHC2 SHD SHISA5 SHISA8 SHKBP1 SHLD3 SHPRH SIL1 SIN3B SIRT4 SIRT7 SIVA1 SKIL SLC10A3 SLC11A1 SLC12A9 SLC13A4 SLC16A7 SLC22A16 SLC22A6 SLC22A9 SLC25A1 SLC25A11 SLC25A22 SLC25A48 SLC25A52 SLC26A11 SLC26A7 SLC27A5 SLC28A1 SLC29A4 SLC30A3 SLC33A2 SLC35C1 SLC35E2B SLC35E4 SLC35F6 SLC38A2 SLC38A7 SLC3A2 SLC44A1 SLC45A1 SLC47A1 SLC4A11 SLC5A1 SLC5A5 SLC5A9 SLC6A15 SLC6A17 SLC6A4 SLC8B1 SLFN13 SLITRK1 SLITRK2 SLITRK4 SLX9 SMARCA1 SMARCD2 SMG9 SMIM26 SMIM29 SMIM31 SMIM38 SMOX SMPD1 SMPD4 SMPDL3B SNAI2 SNAI3 SNAPC2 SNAPC4 SNCB SNF8 SNRNP35 SNRNP70 SNRPD2 SNTA1 SNTB1 SNX11 SNX20 SNX21 SNX8 SOBP SORBS3 SORL1 SOST SOWAHC SOX11 SOX4 SP100 SP8 SPAAR SPAG7 SPARC SPATA3 SPATS2L SPDYE3 SPHK2 SPHKAP SPINDOC SPINK2 SPINT2 SPOCD1 SPRED1 SPRY2 SPRYD3 SPRYD7 SPSB4 SPTB SPTBN2 SPTBN5 SREBF1 SRRM2 SRSF8 SSR4 SSTR3 SSUH2 ST14 ST3GAL4 ST6GALNAC5 STAB1 STAG2 STARD3 STARD9 STAT5A STIP1 STK10 STK11 STK32C STK40 STOML1 SULT1A1 SULT1A2 SULT1C4 SULT2B1 SUPT20HL2 SURF2 SV2C SWI5 SYN3 SYNGR2 SYNGR3 TACC3 TAF1 TAF1C TAF6L TAMALIN TAOK2 TAX1BP3 TBC1D13 TBC1D17 TBC1D2 TBC1D22B TBKBP1 TBL1XR1 TBL3 TBX6 TBXAS1 TCEA2 TCF25 TCF4 TCF7 TCL1A TCTA TCTN2 TECRL TEDC2 TEF TENM2 TENM4 TENT5B TEPSIN TERT TESPA1 TEX19 TEX29 TF TFPI TFR2 TFRC TG THAP4 THAP8 THBS1 THEMIS2 THNSL2 THRA TIGD1 TIMM10 TIMM13 TIMM17B TKT TLR10 TM4SF5 TM6SF1 TM7SF2 TMC6 TMED9 TMEM101 TMEM106A TMEM11 TMEM115 TMEM125 TMEM134 TMEM160 TMEM161A TMEM205 TMEM208 TMEM219 TMEM229B TMEM233 TMEM250 TMEM258 TMEM259 TMEM267 TMEM269 TMEM271 TMEM53 TMEM54 TMEM63A TMEM63C TMEM91 TMEM94 TNFRSF12A TNFRSF1B TNFSF4 TNIP1 TNIP2 TNK2 TNRC6C TOLLIP TOMM40L TOP1MT TP53 TP53I3 TPI1 TPM4 TPTE TRABD TRADD TRAF2 TRAF3IP3 TRANK1 TRAPPC2L TRAPPC3 TRAPPC5 TRAPPC6A TRAPPC9 TRIB1 TRIM11 TRIM16 TRIM34 TRIM38 TRIM75 TRMT2A TRMT2B TRMT61A TRPC6 TRPM3 TRPM8 TSC22D3 TSC22D4 TSFM TSHZ3 TSLIG3C TSNAXIP1 TSPAN4 TSPAN9 TSR3 TSSC4 TTC21A TTC23L TTC7B TTLL1 TTLL7 TTLL9 TUBA3D TUBA4A TUT1 TVP23A TXNRD2 TYW1B UBA1 UBAC2 UBALD1 UBALD2 UBE2NL UBE4A UBL5 UBXN11 UBXN6 UCK1 ULBP3 ULK1 UNC13D UNCX UPF1 UQCRC1 UROD USE1 USP11 USP20 USP35 USP40 USP5 VASH2 VASP VAT1 VAX1 VCAN VEGFA VEZT VIM VPS16 VPS18 VPS36 VWF WBP2NL WDR18 WDR24 WDR4 WDR54 WDR55 WDR62 WDR73 WDR87 WFDC13 WFDC2 WFS1 WIF1 WIPF3 WNK2 WNT2B WRAP53 WT1 WTAP WWC1 XAB2 XIRP2 XPO6 XRCC1 YBX2 YIPF2 YJU2 YJU2B ZBTB45 ZCCHC3 ZDHHC20 ZDHHC8 ZER1 ZFC3H1 ZFHX2 ZFP36L1 ZFP41 ZFP42 ZFPM1 ZFYVE19 ZFYVE27 ZG16 ZGLP1 ZIC2 ZIC5 ZMIZ2 ZMYND19 ZNF114 ZNF140 ZNF165 ZNF213 ZNF221 ZNF254 ZNF326 ZNF331 ZNF341 ZNF408 ZNF418 ZNF423 ZNF425 ZNF428 ZNF429 ZNF441 ZNF462 ZNF483 ZNF512B ZNF526 ZNF541 ZNF552 ZNF563 ZNF577 ZNF580 ZNF587 ZNF594 ZNF598 ZNF619 ZNF628 ZNF644 ZNF646 ZNF668 ZNF687 ZNF696 ZNF710 ZNF764 ZNF777 ZNF787 ZNF791 ZNF823 ZNF844 ZNF853 ZNF891 ZNF98 ZNHIT1 ZP1 ZSCAN10 ZSWIM1 ZSWIM5 ZSWIM6 ZZEF1
Column: Table_2.XLSX-GV_treat_vs_control-Unnamed_0
Caption: healthy and PCOS oocytes and visualized the data by volcano plots (Figure 3B and **Supplementary Table S2**)  Differentially expressed genes of GV, MI and MII stages between PCOS and healthy group  Click here for additional data file

Genes (991): AADAC ABCA2 ABCA4 ABCA9 ABHD17A ABTB1 ACAA1 ACKR2 ACOT1 ACRV1 ACSS1 ACTR8 ADAD2 ADAM8 ADISSP ADRM1 AEBP1 AGMAT AGPAT1 AGRN AGTRAP AJUBA AK1 AKAP10 AKAP8L ALAD ALG1 ALKBH4 ALKBH7 AMBP AMHR2 AMIGO2 AMMECR1 AMPH ANAPC11 ANKRD13D ANKRD29 ANKRD36 ANKRD36B ANKRD37 ANKRD55 ANXA3 AP2S1 AP3D1 APC2 APOC1 ARF5 ARFIP2 ARHGEF16 ARL10 ARL2 ARMCX2 ARMH3 ASGR2 ASPSCR1 ASTN2 ATF5 ATOX1 ATP10D ATP13A2 ATP13A5 ATP5F1D ATP5IF1 ATP6V0B ATPSCKMT ATXN2L ATXN7L2 AURKAIP1 AVPR1A AXIN1 AXIN2 AZIN2 B3GALT1 B9D1 BAMBI BAZ2A BCAR3 BCAS1 BCL2L12 BCL9L BET1L BHLHE22 BHLHE41 BICRAL BIRC3 BLOC1S1 BLOC1S4 BMI1 BRI3 BRME1 BRPF1 BRPF3 BTBD1 BYSL C10orf95 C12orf56 C15orf61 C18orf21 C18orf54 C18orf63 C1QTNF1 C1orf115 C1orf74 C4orf46 C5 C6orf136 C8orf76 CABIN1 CACNA1B CALD1 CAP2 CAPN10 CAPN15 CARD8 CARF CARS1 CASS4 CASTOR1 CAT CBX8 CCDC127 CCDC137 CCDC60 CCDC63 CCDC8 CCDC90B CCKBR CCL19 CCM2L CCNK CCNP CCT6B CD163 CD200 CD320 CD44 CD82 CD99L2 CDC42EP4 CDC6 CDH11 CDH6 CDK17 CDK2AP2 CDK6 CDKL2 CDKN1C CDKN3 CENPT CENPV CEP170 CEP170B CERKL CFAP263 CFAP61 CHAC1 CHAC2 CHAF1A CHD8 CHLSN CHML CHMP4B CHN2 CHODL CIAO2B CIB1 CLDN11 CLGN CLK3 CLMB CLMP CLPS CLUH CNGA1 CNOT3 CNTN3 COL11A1 COL22A1 COL6A2 COMMD1 COMMD4 COMMD5 COPE COPRS COQ10A COQ5 CORO1B CORO1C COX4I1 COX8A CPA1 CPHXL CPNE2 CPOX CPT1C CRABP1 CRACR2A CRELD2 CRIP2 CRIPTO CSNK1G2 CSRP1 CTHRC1 CTRB2 CUEDC1 CWC25 CXCL2 CYB5R3 CYCS CYP11A1 CYP19A1 CYP2E1 CYRIA DACH2 DCAF12L1 DCAF15 DCAF4 DCAF8 DCN DCUN1D2 DCXR DDX54 DEAF1 DEPDC4 DES DET1 DGCR6L DGCR8 DHRS1 DHX30 DIPK2A DIS3 DKK1 DMAC1 DMTN DMWD DNAH2 DNAH6 DNAJB1 DNAJB11 DNAJB9 DNAJC14 DNAJC17 DNAJC18 DPEP1 DPH5 DPM2 DPPA4 DPY19L3 DRAM1 DRAP1 DRC10 DRC9 DRP2 DSC2 DUOX2 DYNC2I2 DYNLT3 DYRK1A DYRK2 E2F7 ECH1 EDA EDF1 EEF1AKMT3 EEF2K EFCAB13 EGFL6 EHD4 EIF3K EIF4G1 EIF5A2 ELOB ELP3 ELP5 EMB EMX2 EPDR1 EPHA10 EPN2 ERAL1 EREG ERLIN2 ERVK3-1 ESYT1 ETFB ETHE1 EXO1 EXOC3L2 EZHIP FAABTP FAHD2A FAM111A FAM114A1 FAM162A FAM184B FAM228A FAU FAXC FBL FBLIM1 FBXL16 FBXO4 FBXW4 FCHO1 FDXR FIBCD1 FIGNL2 FIS1 FKBP5 FLI1 FLNC FMNL1 FOSL1 FRMD4A FSBP FTL FTSJ3 FZD5 G0S2 G6PD GABRA5 GALNT12 GATAD2B GBP1 GBX2 GC GCNT3 GDPGP1 GEMIN6 GJA1 GJA5 GLRX3 GNPNAT1 GOLGA7 GP1BA GPAA1 GPAT2 GPC3 GPHA2 GPN1 GPR183 GPR85 GPRASP2 GPSM2 GPX1 GPX4 GPX8 GRAMD2A GRB7 GRK7 GRN GSTP1 GTF3C1 GTPBP2 GVQW3 GYG2 H1-1 H1-8 H2AX HAPSTR1 HAUS1 HBEGF HDAC3 HDC HDHD3 HEMK1 HES6 HHLA1 HIPK4 HMGCLL1 HMGN2 HMGN3 HNRNPR HNRNPUL2 HOXA7 HPCAL1 HSD11B1 HSD3B2 HSPB1 HTT HYAL2 ID3 ID4 IER5 IFFO2 IFI27L1 IFITM2 IFNE IFNW1 IFT43 IGFBP2 IGFBP6 IGSF9 IL17B IL17C IL1R1 IL23A IL4R INAFM2 INPP5E INTU IQCE IRF2 ISOC2 IZUMO2 JAKMIP2 JAM3 JCAD JDP2 JOSD2 JUNB JUP KAT2A KCNG2 KCNH3 KCNH5 KCNIP4 KCNK12 KCNN4 KCTD1 KCTD2 KCTD21 KCTD7 KDF1 KHDC3L KIF13B KIF24 KIFC3 KITLG KLF3 KLHDC3 KLHL4 KMT2B KNOP1 KPNA2 KRCC1 KYAT3 LAGE3 LAMTOR2 LCP2 LDB1 LGALS1 LGALS7 LHCGR LHPP LIG1 LIMD1 LIMS2 LINGO1 LIPT2 LLGL2 LMNB1 LNX2 LRIF1 LRP12 LRP5 LRRC3B LRRN4 LRWD1 LSM7 LSR LTBP2 LXN LYPD3 M1AP MACIR MAP1LC3A MAPKBP1 MATCAP1 MATK MBD6 MBL2 MBNL2 MCRIP2 MCRS1 MDFIC MDK ME2 MECOM MED11 MED15 MED24 MED25 MEGF6 MEIS2 MESP1 METTL1 METTL13 METTL25B METTL26 MGAT4B MGRN1 MICALL2 MIIP MINAR1 MKS1 MLKL MLLT1 MLST8 MLXIPL MMP15 MOSPD3 MPG MRNIP MRO MRPL23 MRPL51 MRPS18B MRPS22 MT-ATP8 MT-ND3 MT-ND4L MTCP1 MTFR1L MTLN MTMR8 MUC12 MVB12B MVP MXD4 MYO18A MYO1C MYPN NABP2 NAT14 NDUFA11 NDUFA13 NDUFAF3 NDUFB10 NDUFB7 NDUFB8 NDUFS6 NDUFS7 NDUFS8 NEK6 NELFB NEMP2 NFIA NIBAN2 NICOL1 NIPSNAP1 NME6 NOP10 NOP53 NPRL3 NPY1R NPY5R NR1H2 NRK NRN1 NSUN3 NTHL1 NUCB1 NUDT12 NUDT14 NUMA1 NUP160 OGDH OGFOD3 OGG1 OOSP4A OR2L2 ORC2 OSER1 OTOP3 OTX2 OXT PACS1 PAFAH1B3 PAGE4 PAPOLG PAPPA PARM1 PBLD PCBD1 PCBP1 PCDHGA10 PCGF3 PCSK9 PDE5A PDE6C PDGFC PDZD7 PEF1 PEX11B PEX2 PEX5L PFDN2 PFKFB3 PFN1 PGBD1 PGM5 PHF11 PHF21B PHYH PIN4 PKNOX2 PLAAT3 PLD2 PLD3 PLD6 PLEKHA8 PLEKHJ1 PLIN2 PLIN3 PLPP5 PMS2 PNKD PNPLA2 PODXL2 POLD2 POLR1H POLR2E POLR2F POLR2I POLR2J POLR3H POM121 PPARD PPIL2 PPP1R10 PPP1R14B PPP1R15A PPP1R16A PPP1R35 PPP2R1A PPP2R5B PPP4C PPP6R1 PPY PRDX2 PREB PRKCSH PRMT1 PRPF31 PRR22 PRRG2 PRSS21 PRXL2C PSMB6 PSMD13 PSMD14 PSTPIP1 PTDSS2 PTGIR PTHLH PTMS PTOV1 PTPA PTPRB PTPRQ PTPRS PTRH2 PUS1 PUS10 QRICH1 QSOX1 RAB25 RAB6D RABAC1 RABEPK RACGAP1 RAD23A RADIL RANBP6 RANGRF RARS1 RASGRF2 RASL11A RBAK RBM20 RBM34 RBM47 RCCD1 RCE1 RECQL4 REEP3 RFT1 RFXANK RGS16 RGS4 RHOB RHOT2 RNASEH2C RNF144A RNF150 RNF181 RNF227 RNH1 ROMO1 RPH3AL RPL11 RPL18 RPL18A RPL26L1 RPL28 RPL29 RPL36 RPL39L RPL7A RPL8 RPLP1 RPRD1B RPS10 RPS12 RPS14 RPS15 RPS19 RPS28 RPS5 RRBP1 RRP36 RRP9 RSAD1 RTL8A RTN4R RTP1 SACK1D SACK1E SAR1B SBK1 SBSPON SCAF1 SCAMP2 SCAND1 SCO1 SCRIB SCYL1 SDF2 SDF2L1 SEC13 SELENOH SEMA4B SEMA6D SERF2 SERTM1 SETD1A SETD7 SEZ6L2 SF3A2 SFI1 SH2B1 SHKBP1 SIGLEC7 SIN3B SIRT3 SIVA1 SKIDA1 SLC13A3 SLC16A7 SLC1A6 SLC20A1 SLC25A1 SLC25A22 SLC25A28 SLC28A1 SLC30A3 SLC35B2 SLC38A1 SLC38A10 SLC44A2 SLC47A1 SLC60A2 SLC66A3 SLC75A1 SLC7A1 SLX9 SMAD9 SMAGP SMG6 SMIM29 SNAI1 SNAI2 SNAP25 SNRPB SNTB1 SNX21 SNX8 SORBS2 SORCS1 SOX1 SOX6 SOX9 SPAG1 SPAG7 SPINDOC SPINK2 SPINT1 SPTAN1 SPTLC2 SPTSSA SRGN SRM SRRM2 SSBP1 SSNA1 ST3GAL2 ST8SIA4 STAG2 STAMBPL1 STAR STARD4 STC1 STK11 STOML2 STYXL1 SUPT7L SUSD3 SYMPK SYNPO2 SYTL4 TACC3 TADA2A TARS2 TATDN3 TBC1D17 TBCB TCEAL8 TCERG1L TCF15 TCF25 TCOF1 TCTA TDRD10 TDRKH TEX10 TFAP4 TFIP11 THOC6 TIMM17B TLE6 TLE7 TLN1 TM4SF1 TMEM101 TMEM106C TMEM11 TMEM129 TMEM134 TMEM150B TMEM161B TMEM168 TMEM186 TMEM192 TMEM203 TMEM205 TMEM242 TMEM255A TMEM39B TMEM54 TMEM61 TMEM67 TMEM80 TMEM94 TMTC3 TMX1 TNC TNFRSF11A TNFSF11 TNFSF4 TNK2 TNNI1 TOR1B TPK1 TPRA1 TRAF7 TRAPPC1 TRAPPC6A TRIM13 TRIM23 TRIM28 TRIM52 TRIM68 TRIM72 TRMT10B TROAP TRPC4 TRPV2 TSLIG3B TSTD1 TTLL1 TTLL12 TUBA4B TUBB2A TUBB8 TUBG1 TUBG2 TUBGCP2 TUT1 TVP23B TVP23C TWNK TXN2 TXNDC12 TXNDC17 UBE2J1 UBE2J2 UBE3D UBR4 UCKL1 UIMC1 ULBP1 UQCC3 UQCC6 USF2 USP11 UTP15 UTP18 VCAN VGF VGLL4 VMAC VPS28 VPS45 VPS51 WDR49 WDR54 WDR5B WDR62 WFDC2 WRAP73 XAB2 XG XRCC1 XYLT1 YIF1B YIPF3 ZBTB16 ZBTB37 ZC2HC1C ZC3H10 ZC3H3 ZDHHC12 ZDHHC14 ZEB2 ZFAND4 ZFPM2 ZMYM4 ZNF135 ZNF141 ZNF146 ZNF155 ZNF18 ZNF180 ZNF19 ZNF2 ZNF205 ZNF212 ZNF217 ZNF222 ZNF232 ZNF234 ZNF266 ZNF287 ZNF317 ZNF32 ZNF329 ZNF333 ZNF343 ZNF394 ZNF416 ZNF440 ZNF45 ZNF460 ZNF484 ZNF510 ZNF513 ZNF516 ZNF544 ZNF572 ZNF580 ZNF587 ZNF589 ZNF598 ZNF614 ZNF615 ZNF662 ZNF667 ZNF746 ZNF749 ZNF761 ZNF786 ZNF79 ZNF860 ZNF865 ZP3 ZRANB1 ZSCAN22 ZSCAN31 ZSCAN5A
Column: Table_2.XLSX-MI_treat_vs_control-Unnamed_0

Paper: PMC7203476 (part 1 of 2)
